Source: Rummagene, which extracts columns of genes from supplementary tables. Genes are given as human symbols even where the study used another organism, and not in the table's order.

Genes (30): CAT, NEO1, APOE, SORT1, CELSR2, GRN, RGMA, LCAT, LDLR, FJX1, SELE, TNFSF12, CA10, APOB, STC1, SREBF2, APOA2, C1QTNF1, SLC5A8, ABCA1, APOA1, MTTP, HMGCR, CYP11A1, CYP7A1, PCSK9, LRP1B, HJV, PSRC1, PLA2G12B
Column: main.nxml--Unnamed_0
Caption: were further accrued for prioritization. Initially, 30 candidates were listed after considering network connectivity (**Table 1**)  Prioritized candidate therapeutic targets for lipid modification (30 candidates)Top-tier eQTLAPOBPCSK9HMGCRSORT1PSRC1ABCA1LDLRCYP7A1APOECELSR2APOA1LCATPLA2G12BTNFSF12MTTPAPOA2SELESREBF2CYP11A1GRNC1QTNF1FJX1CATNEO1STC1LRP1BSLC5A8HFE2CA10RGMA

Paper: PMC10518515
